Paper: PMC10589950
Gene lists read by software from the paper's tables and supplementary files (Rummagene). Names were converted to human gene symbols, whatever the organism studied; row order is not kept.

Column: 13072_2023_Article_515.nxml--Gene
Caption: most dependent on the correct base pairing in the 3′ region of the sgRNA (7–**1**)  Compilation of ASM experiments conducted in this studyDAP3GPD1LGSPT1ISG15MAPK1MRPL52MSH6MYH10NARFPDE8ARAF1RALBTTC41PTYK2
Genes (13): MSH6, NARF, MAPK1, DAP3, MRPL52, MYH10, GPD1L, RAF1, TYK2, GSPT1, PDE8A, ISG15, RALB
